Paper: PMC11075828 (part 2 of 2)
Source: Rummagene, which extracts columns of genes from supplementary tables. Genes are given as human symbols even where the study used another organism, and not in the table's order.

Column: ppat.1012172.s006.xlsm-Fig_1_Clustering_heatmap__Mean-external_gene_name
Genes (2356): A1BG AARSD1 ABCA2 ABCB10 ABCB9 ABCE1 ABCF2 ABHD14A ABHD16B ABHD2 ABHD8 ABLIM1 ABR ABRAXAS1 ABTB1 ACAD11 ACAD8 ACAP1 ACAP3 ACAT2 ACBD6 ACO2 ACOT13 ACOT8 ACRV1 ACSBG1 ACSF3 ACTL9 ACTMAP ACTN1 ACTN4 ACTR3 ACVR1B ADA ADA2 ADAD2 ADAM15 ADAM19 ADAM33 ADAMTS10 ADAMTS7 ADAMTSL4 ADARB1 ADCY3 ADCY7 ADCYAP1 ADGRA2 ADGRF3 ADGRG3 ADGRL1 ADIRF ADORA2B AEBP1 AEN AFDN AFF2 AFG3L2 AGAP2 AGAP3 AGK AHCTF1 AHNAK AHSA1 AK2 AK4 AKAP1 AKAP13 AKNA AKT3 AKTIP ALAS1 ALDH16A1 ALDH1A2 ALG1 ALOX12 ALOX12B ALOX15 ALOX5AP ALYREF AMIGO3 AMPH AMT ANAPC13 ANGPTL6 ANKFY1 ANKH ANKRD28 ANKRD40 ANKRD9 ANKS1B ANKZF1 ANO8 ANO9 ANP32A ANP32B ANP32E ANTXR2 ANXA9 AP1G2 APOBR ARF1 ARFGAP1 ARG2 ARHGAP11A ARHGAP30 ARHGAP9 ARHGDIA ARHGDIB ARHGEF1 ARHGEF2 ARHGEF39 ARHGEF4 ARHGEF6 ARID1B ARID4B ARID5B ARL10 ARL13B ARL17A ARMC5 ARMH1 ARPC2 ARPC4 ARPP21 ARSG ARV1 ASB16 ASB6 ASCL5 ASH1L ASTE1 ATAD2 ATAD2B ATAD3A ATF4 ATG10 ATG12 ATG14 ATG4D ATG7 ATIC ATN1 ATOX1 ATP11C ATP1A1 ATP2A1 ATP2A2 ATP2B4 ATP2C2 ATP5F1A ATP5F1B ATP5IF1 ATP5PB ATP6V0A1 ATP6V0A4 ATP6V0E2 ATP6V1B2 ATP6V1C2 ATP8B4 ATRAID AURKA AUTS2 AVIL AVL9 AVPR2 B2M B3GAT1 B3GNT4 B3GNT5 B4GALNT3 B9D2 BACC1 BACE1 BACE2 BACH2 BAG1 BAG2 BAHCC1 BAIAP2L2 BAIAP3 BANF1 BAZ1B BBIP1 BBS1 BBS2 BCAN BCAS4 BCL2L1 BCL2L11 BCL2L12 BCL7A BCL9L BCLAF1 BCS1L BDH1 BDP1 BEAN1 BEND6 BEST1 BHLHE40 BIN2 BMP8B BNIP3L BOLA2 BOLA2B BOLA3 BOP1 BPNT2 BRCA2 BRD7 BRF1 BRI3BP BRICD5 BRIX1 BRPF1 BRWD1 BSN BTBD2 BTF3 BUB1 BUB1B BUD31 BZW1 C10orf95 C12orf76 C16orf54 C17orf100 C17orf107 C19orf44 C1QBP C1orf122 C1orf167 C1orf21 C1orf35 C1orf56 C1orf74 C20orf144 C20orf204 C21orf91 C22orf23 C5orf58 C6orf120 C8G C9orf43 CA5A CA7 CACNA1A CACNA1H CACNB2 CALB1 CALCOCO1 CALHM2 CALM2 CALML4 CALR CALY CAMK1 CAND1 CANX CAP1 CAPG CAPN12 CAPN5 CARD14 CARM1 CARNS1 CASKIN1 CASP8AP2 CASTOR1 CAVIN1 CBFA2T3 CBFB CBL CBX1 CBX3 CBX5 CBX6 CBY1 CCAR2 CCDC107 CCDC124 CCDC157 CCDC183 CCDC188 CCDC200 CCDC28B CCDC39 CCDC57 CCDC59 CCDC69 CCDC73 CCDC78 CCDC85C CCDC88C CCDC92 CCM2 CCNA2 CCNB1 CCNE2 CCNG2 CCNH CCNI2 CCNK CCR10 CCR2 CCR3 CCR7 CCT3 CCT4 CCT5 CCT6A CCT7 CCT8 CD164 CD1A CD1D CD1E CD226 CD244 CD248 CD27 CD28 CD2BP2 CD300A CD34 CD37 CD38 CD46 CD47 CD48 CD6 CD69 CD72 CD82 CD84 CD96 CD99 CDC123 CDC14B CDC25A CDC42BPB CDC42EP3 CDC45 CDC6 CDCA3 CDCA5 CDCA7 CDCA7L CDK13 CDK5RAP2 CDK5RAP3 CDK6 CDT1 CEBPE CELF1 CEMP1 CENPB CENPN CENPO CENPP CENPT CENPV CEP128 CEP170 CEP250 CEP290 CEP43 CEP70 CEPT1 CES4A CFAP126 CFAP157 CFAP251 CFAP298-TCP10L CFAP410 CFAP57 CFAP73 CFB CFLAR CGREF1 CHAD CHAF1A CHD1 CHD2 CHD6 CHI3L2 CHMP1B CHPF CHPF2 CHRNB1 CHST11 CHST2 CHSY1 CHTF18 CHURC1 CIAO3 CIITA CIMAP1B CIMIP2A CIRBP CISD3 CKB CLBA1 CLCC1 CLIC1 CLIP2 CLIP3 CLN3 CLN5 CLP1 CLSPN CLSTN3 CLTC CLVS1 CMIP CMSS1 CMTM3 CMTM4 CMTM7 CNBP CNN2 CNOT1 CNOT9 CNP COA6 COG1 COG5 COL18A1 COL6A1 COL6A3 COPZ1 CORO1A CORO1B COX11 COX20 CPM CPNE9 CPSF6 CPT1A CRBN CREB3 CRELD1 CRELD2 CRKL CRLF1 CRTC3 CRYAA CRYBG1 CRYBG3 CRYZ CSDE1 CSE1L CSGALNACT2 CSNK1D CSNK2A1 CSPG4 CSRNP1 CSRNP2 CTBP2 CTC1 CTCF CTDSP1 CTNNA1 CTNS CTPS1 CTSH CTSW CTTN CUL4A CUL9 CXCR5 CYBC1 CYCS CYFIP1 CYP2D6 CYTH2 CYTH4 DAAM2 DALRD3 DARS2 DAZAP2 DBH DBI DBP DCAF1 DCAF13 DCAF5 DCDC2B DCLK3 DCLRE1C DCST1 DCTN5 DDAH2 DDB2 DDIT4 DDX1 DDX11 DDX18 DDX21 DDX31 DDX3X DDX46 DDX51 DDX55 DECR1 DEDD DEF6 DEGS2 DENND1C DENND2A DENND2D DENND4B DENND6B DEPP1 DESI2 DGAT1 DGKA DGKD DHFR DHODH DHX15 DHX32 DHX33 DHX38 DHX9 DIAPH1 DIP2A DKC1 DLEC1 DLG4 DMXL2 DNAAF2 DNAAF5 DNAH10 DNAH11 DNAH17 DNAJA1 DNAJA4 DNAJB1 DNAJB13 DNAJB5 DNAJB7 DNAJC14 DNAJC16 DNAJC17 DNAJC18 DNASE1 DNASE1L1 DND1 DNM2 DNMT3A DNTT DNTTIP2 DOC2A DOCK10 DOCK7 DOCK9 DOHH DOK6 DPF3 DPP10 DRAXIN DRC5 DRG1 DTL DTX1 DUOX1 DUSP10 DUSP2 DUSP6 DUT DXO DYNLL1 DYNLT4 E2F1 E2F2 EAF1 EBNA1BP2 ECE1 EEF1A1 EEF1D EEF2KMT EFEMP1 EFHD2 EGR1 EGR2 EGR3 EHBP1L1 EIF1AX EIF2AK1 EIF2B1 EIF2S1 EIF3A EIF3B EIF3C EIF3G EIF3J EIF4A1 EIF4A3 EIF4B EIF4G3 EIF5 EIF5A EIF5B EIPR1 ELK4 ELMO3 ELMOD3 ELOVL5 ELP4 ELP5 EMC1 EMC4 EME1 EME2 EMG1 EMILIN1 EMILIN3 EML3 ENDOD1 ENG ENO1 ENO3 ENOSF1 ENPP1 ENTPD5 EPAS1 EPB41L4A EPHA1 EPHX1 EPRS1 EPX ERBB2 ERBB3 ERCC1 ERH ESPN ESR1 ESRP2 ESYT1 ESYT2 ESYT3 ETFDH ETS1 ETS2 ETV5 ETV6 EVL EWSR1 EXO1 EXOC3 EXOC3L1 EXOC4 EXOSC9 EYS F10 FAAP100 FABP5 FADS1 FADS2 FAM120AOS FAM120B FAM131A FAM131B FAM149B1 FAM151A FAM168A FAM184B FAM219B FAM228B FAM76B FAM78A FAM86B1 FAN1 FANCA FANCD2OS FANCI FARP1 FARSA FARSB FBL FBLN7 FBRS FBXO10 FBXO11 FBXO46 FCGBP FCHSD1 FCMR FCRL6 FECH FEN1 FERMT3 FGFBP3 FHAD1 FHIP2B FIGNL2 FIRRM FKBP15 FKBP5 FKRP FLNA FLNB FLOT1 FLYWCH1 FMN1 FMNL1 FMNL3 FN1 FNBP1 FNDC8 FNTB FOXB1 FOXD2 FOXD3 FOXH1 FOXN2 FSD2 FSIP2 FTCD FTH1 FTSJ3 FUS FUT2 FUT7 FUT8 FYCO1 G3BP1 G3BP2 GABPA GABPB1 GABRB3 GADD45GIP1 GAL3ST4 GALNT2 GALNT6 GALNT8 GALNT9 GAPDH GAR1 GART GATA3 GATC GATD1 GBP2 GBP5 GCAT GCLC GCNT1 GDAP1 GDI2 GDPD5 GEMIN7 GGA1 GGACT GGCX GGT5 GINS1 GINS2 GJD3 GLB1L3 GLIPR1 GLIS2 GLO1 GLOD4 GLT8D1 GLUL GLYCTK GMFG GMPS GNA11 GNA15 GNAS GNB4 GNG13 GNL2 GNL3 GNPDA2 GNPTAB GNPTG GNS GOLGA8H GOLGA8N GOLGA8R GON4L GOT2 GP1BA GPANK1 GPATCH4 GPI GPN1 GPN3 GPR137 GPR142 GPR174 GPR25 GPR37L1 GPR68 GPR84 GPS1 GPS2 GPSM2 GPSM3 GPT GPX3 GRPEL1 GRWD1 GTF2H2C GTF2I GTF3C6 GTPBP1 GTPBP4 GTPBP6 GUCD1 GUK1 GXYLT1 GXYLT2 GZMA H1-0 H1-10 H2AC6 H2AZ1 HARS1 HASPIN HCAR1 HCFC1R1 HCLS1 HDAC1 HDAC7 HDAC9 HDC HDGF HDGFL3 HDHD2 HEATR1 HEPN1 HERC3 HERC6 HES4 HEXB HEXD HEXIM1 HEXIM2 HHIP HINT1 HIRIP3 HIVEP3 HK1 HK2 HLA-A HLA-B HLA-C HLA-E HMGA1 HMGB1 HMGB2 HMGB3 HMGN1 HMGN2 HMOX2 HNF1A HNRNPA1 HNRNPA2B1 HNRNPC HNRNPD HNRNPDL HNRNPH1 HNRNPH3 HNRNPK HNRNPM HNRNPR HOOK2 HOXA11 HOXA3 HOXB3 HPDL HSD17B1 HSD17B6 HSF1 HSFX3 HSP90AA1 HSP90AB1 HSP90B1 HSPA12B HSPA1B HSPA4 HSPA5 HSPA8 HSPA9 HSPD1 HSPE1 HSPG2 HSPH1 HTRA1 HYI HYOU1 HYPK IAH1 IARS1 ICAM3 ICE1 ID3 IDI2 IER2 IER3 IFFO2 IFI16 IFNAR2 IFNGR2 IFT20 IFT38 IFT54 IFT80 IFTAP IGF2 IGFBP7 IGSF10 IGSF22 IGSF8 IHO1 IKZF1 IKZF2 IL16 IL17D IL17RB IL18BP IL21R IL24 IL2RA IL2RG IL32 IL4R IL7R IL9R ILF3 IMP3 IMP4 IMPDH2 ING4 INO80E INTS11 INTS13 INTS3 INTS6 INTS8 IPO4 IPO7 IPPK IQCC IQCN IRAK1BP1 IRGQ IRX3 ISOC1 ISYNA1 ITFG2 ITGA1 ITGA5 ITGA6 ITGAL ITGB1BP1 ITGB2 ITGB7 ITK ITM2A ITM2B ITPKB JADE1 JADE3 JAK3 JAM3 JARID2 JCAD JMJD4 JMJD8 JPH3 JPT2 JSRP1 JUND KANK1 KANSL1L KARS1 KAT5 KCNA6 KCNK15 KCNK6 KCNMA1 KCNMB3 KCTD1 KCTD12 KCTD13 KDM1A KDM4A KDM5B KDM7A KDM8 KHK KHNYN KHSRP KIAA1614 KIF1A KIF7 KIRREL1 KLC1 KLHL33 KLHL6 KLRK1 KMO KMT2B KPNB1 KRAS KREMEN2 KRI1 KRT1 KRT3 KRT72 KRT73 KRT77 KRT79 KTN1 LAIR1 LAMA5 LAMTOR4 LAPTM5 LARP1 LARP6 LARS1 LAS1L LASP1 LAT LATS2 LBHD1 LCAT LCORL LCP1 LCP2 LCTL LDB3 LDHA LDHB LDLR LDLRAD2 LEF1 LEMD2 LENG1 LENG9 LGALS1 LGALS8 LGALSL LHB LHFPL5 LHX4 LIAS LIMD1 LIMD2 LIMK2 LIMS1 LIMS2 LIPE LMBR1L LMLN LMNB1 LMNB2 LMNTD2 LMTK1 LNX1 LOC102724023 LONP1 LOXL1 LPCAT3 LRCH4 LRIF1 LRIG3 LRP10 LRP11 LRP6 LRRC1 LRRC24 LRRC37A3 LRRC41 LRRC4B LRRC59 LRRC75A LRRC8B LRRC8C LRRFIP2 LRRN2 LRTOMT LSM3 LSM4 LSM6 LSM7 LSMEM2 LTB LTO1 LTV1 LUC7L2 LY9 LYAR LYST LZTFL1 M6PR MACF1 MAD2L1 MAFK MAGED4 MAGOH MALT1 MAN1B1 MAN2A2 MAN2C1 MAP1A MAP2K1 MAP3K14 MAP3K15 MAP3K3 MAPK8IP3 MAPKAPK2 MAPKBP1 MAPRE1 MARF1 MASP2 MASTL MATCAP1 MATN1 MATR3 MB MBD3 MBP MCFD2 MCHR1 MCL1 MCM10 MCM2 MCM3 MCM3AP MCM4 MCM5 MCM7 MEA1 MEAK7 MED14 MED16 MED22 MED26 MEF2D MEGF8 MEIOC MELTF METAP2 METTL22 METTL3 METTL5 MFGE8 MFSD11 MFSD12 MGAT3 MGAT4A MGAT4B MGST2 MIB2 MICAL1 MICAL2 MICOS10 MICOS13 MIDEAS MIEF1 MIF4GD MISP3 MKRN1 MLLT11 MLLT6 MLX MMEL1 MMP19 MMP24 MMP25 MMP9 MMS19 MND1 MNMIP1 MOB3A MOCS1 MORF4L2 MORN1 MPHOSPH10 MPHOSPH9 MPI MPIG6B MPRIP MPV17L2 MPZL3 MRAP MRFAP1 MRGPRD MROH1 MROH6 MROH8 MRPL34 MRPL37 MRPL40 MRPS12 MRPS24 MRPS33 MRPS34 MRTFA MRTO4 MSMP MSN MST1 MT-CYB MT-ND6 MTCH1 MTDH MTFR1 MTHFD1 MTHFD1L MTHFD2 MTMR10 MTREX MTRF1L MUC4 MVK MXD3 MXRA8 MYADM MYBBP1A MYBL2 MYC MYEF2 MYH11 MYH9 MYL12A MYO19 MYO1B MYO1E MYO1G MYO7B MYT1L MZB1 NAA38 NAA50 NAB2 NABP2 NADK2 NAIP NANS NAP1L1 NAPEPLD NAPSA NARS1 NASP NAXE NBPF15 NBPF8 NBR1 NCAPD2 NCBP3 NCDN NCKAP1L NCLN NCOA2 NCOA3 NCOR1 NCOR2 NDFIP2 NDST3 NDUFA2 NDUFA3 NDUFA6 NDUFB11 NDUFS6 NDUFS7 NEB NECAP2 NEFM NEIL1 NEIL2 NEIL3 NEK4 NETO2 NEU4 NF1 NFE2L3 NFKB2 NHS NINJ2 NKX3-1 NKX6-2 NLN NLRC5 NLRP1 NLRP6 NME1 NME2 NMT2 NMUR1 NOL6 NOLC1 NOMO2 NOP56 NOP58 NOPCHAP1 NOTCH3 NOXO1 NPB NPIPB5 NPIPB9 NPM1 NPR2 NPRL3 NR2C2 NR2C2AP NRBP1 NRDE2 NREP NRM NRROS NSA2 NSD2 NSMF NSUN2 NT5DC4 NTMT1 NTPCR NTSR1 NUCLEOLIN NUDC NUDT13 NUDT15 NUDT22 NUDT5 NUMA1 NUP205 NUP210 NUP214 NUP62 NUP88 NUP98 NUSAP1 NUTM2G NXPE3 OAZ3 OBI1 OBSCN OCSTAMP ODC1 OGG1 OMG ONECUT2 OPA3 OPALIN OPTN OR10R2 ORM2 OSBPL10 OSBPL3 OTOF OTUD4 OVOL1 OXCT1 OXSR1 P2RX2 PA2G4 PABPC4 PABPN1 PAFAH1B2 PAICS PALD1 PANK2 PANO1 PAOX PAQR4 PARD3 PARK7 PARL PARP1 PARP8 PARVG PAXIP1 PBK PBXIP1 PCBP2 PCBP3 PCCB PCDH9 PCGF2 PCGF3 PCGF5 PCMTD1 PCNA PCNX1 PCNX4 PCSK6 PDAP1 PDCD4 PDE4DIP PDE6B PDE9A PDGFC PDHX PDK1 PDK2 PDS5A PDZD8 PEBP4 PECR PELI2 PELI3 PES1 PEX10 PEX5 PEX6 PFAS PFDN6 PFN1 PGD PGGHG PGLYRP2 PGP PGRMC1 PHACTR1 PHB1 PHC1 PHF12 PHF19 PHGDH PHIP PHKG1 PHKG2 PHLDA1 PHYKPL PI16 PIGF PIGL PIH1D2 PIK3C2B PIK3IP1 PIK3R3 PIK3R5 PIKFYVE PITPNA PITX2 PKIG PKMYT1 PKP4 PLA2G2F PLCB2 PLCD4 PLCE1 PLCG1 PLEKHG2 PLEKHG6 PLEKHJ1 PLGLB1 PLGLB2 PLK1 PLK4 PLPP1 PLPPR2 PLXNA3 PLXNB1 PLXNB3 PLXNC1 PM20D2 PMCH PMEL PMPCB PNMA8B PNN PNO1 PNPLA7 PNRC1 POC1B POLD2 POLE POLE3 POLG POLQ POLR1A POLR1C POLR2A POLR2D POLR2E POLR2F POLR2H POLR2I POLR3K POU4F1 PPARGC1B PPFIA3 PPFIA4 PPFIBP2 PPIA PPIG PPIL1 PPIL2 PPIL6 PPM1G PPM1M PPOX PPP1CA PPP1R10 PPP1R14B PPP1R15A PPP1R16A PPP1R16B PPP1R18 PPP1R1A PPP1R37 PPP1R9B PPP2R5D PPP5C PPT1 PRDM8 PRDX2 PRF1 PRICKLE1 PRICKLE4 PRIMPOL PRKACA PRKAR1A PRKAR1B PRKCA PRKCB PRKCZ PRMT1 PRMT5 PRORP PROX2 PROZ PRPF39 PRPF4 PRPF40B PRPF6 PRPS1 PRPS2 PRR12 PRR19 PRR3 PRR33 PRR4 PRR7 PRRC2B PRRT2 PRUNE2 PSAP PSAT1 PSD PSD4 PSMA3 PSMA5 PSMA6 PSMA7 PSMB3 PSMB5 PSMC1 PSMC3 PSMC3IP PSMC5 PSMD1 PSMD11 PSMD12 PSMD2 PSME1 PSME3 PSMG1 PSMG2 PTCD1 PTGER4 PTGES3 PTK2 PTK2B PTK7 PTMA PTOV1 PTP4A2 PTP4A3 PTPA PTPN6 PTPN7 PTPRC PTPRCAP PTPRE PTRH2 PTRHD1 PURB PUS1 PUS10 PVRIG PWP2 PXN QTGAL R3HDM1 RAB23 RAB37 RAB43 RAB8A RAB8B RABEP1 RABL6 RAC2 RAD1 RAD17 RAD18 RAD23A RAD23B RAG1 RAG2 RAI2 RALB RAN RANBP1 RANGRF RAP1B RAPGEF3 RAPH1 RARA RASA1 RASA2 RASAL3 RASD2 RASEF RASGRF2 RASSF5 RB1 RBBP4 RBBP6 RBCK1 RBIS RBL2 RBM12B RBM20 RBM25 RBM28 RBM3 RBM38 RBM4B RBMS1 RBMX RBP5 RCBTB2 RCC1 RCC1L RCE1 RCN1 RCSD1 RDH13 RECQL4 RECQL5 RELA RER1 RETSAT REV1 RFC5 RFLNB RFTN1 RFXANK RGL2 RGP1 RGPD5 RGS3 RGS6 RHBDD3 RHCG RHD RHOBTB2 RHOF RHOU RIF1 RILPL1 RIMS3 RIOK2 RIPOR1 RLIM RMND5B RMP64 RNF123 RNF125 RNF141 RNF167 RNF187 RNF215 RNF32 RNF39 RNF43 RNF44 RNPS1 ROM1 RPAIN RPF2 RPL10 RPL13A RPL14 RPL17 RPL18A RPL19 RPL21 RPL22 RPL3 RPL35 RPL41 RPL7 RPL7L1 RPLP0 RPP38 RPS11 RPS14 RPS2 RPS23 RPS27A RPS28 RPS29 RPS3A RPS6 RPS7 RRM1 RRM2 RRP1 RRP9 RSKR RSL1D1 RSPH10B RSPH10B2 RSPH3 RSPH9 RSRC1 RUFY2 RUFY3 RUNDC1 RUNDC3A RUNX1 RUNX2 RUNX3 RUVBL2 RXRA RYR3 S100A1 SACM1L SAFB SAFB2 SAMD10 SAMD11 SAMD9L SARAF SARDH SART1 SAT1 SCD SCG2 SCGB1A1 SCLT1 SCO2 SCX SDF2 SDR39U1 SEC16B SEC24C SECISBP2L SEH1L SELENOI SELENON SELENOO SELENOP SELL SEM1 SEMA4A SEMA4C SEPHS1 SERBP1 SERF2 SERHL2 SERINC4 SERINC5 SET SETD1A SETD6 SETX SF1 SF3A3 SF3B2 SFPQ SFT2D3 SFXN2 SGPL1 SGPP2 SGSM3 SH3BGRL3 SH3BP1 SH3D19 SH3GL1 SH3KBP1 SH3PXD2A SHFL SHISA7 SHLD2 SIAE SIDT2 SIGIRR SIK2 SIPA1 SIT1 SIVA1 SKAP1 SKIL SKP1 SLA2 SLAMF8 SLBP SLC11A1 SLC12A4 SLC13A5 SLC16A3 SLC16A6 SLC16A8 SLC18A2 SLC19A1 SLC1A5 SLC20A1 SLC22A23 SLC24A5 SLC25A26 SLC25A35 SLC25A4 SLC25A44 SLC26A1 SLC27A2 SLC27A3 SLC27A5 SLC29A1 SLC2A12 SLC2A3 SLC31A2 SLC33A2 SLC35E2B SLC35E3 SLC35E4 SLC39A7 SLC3A1 SLC40A1 SLC46A1 SLC48A1 SLC4A5 SLC5A10 SLC5A2 SLC5A6 SLC6A20 SLC6A9 SLC7A11 SLC7A6OS SLC9A3 SLC9A5 SLFN11 SLFN5 SLFNL1 SLIT1 SMAD3 SMAD6 SMAD7 SMAGP SMARCA2 SMARCA4 SMARCA5 SMARCC2 SMARCD3 SMC1A SMC4 SMC6 SMCR8 SMG7 SMIM24 SMIM3 SMPD1 SMPD2 SMPD4 SNAI3 SNAP47 SNAPC5 SNF8 SNRNP25 SNRNP35 SNRNP70 SNRPA SNRPB SNRPC SNRPD2 SNRPF SNRPG SNTG2 SNU13 SNX11 SNX14 SNX17 SNX20 SNX21 SNX22 SNX5 SOD1 SOD2 SORD SORL1 SOX11 SOX12 SOX13 SOX4 SP140L SPAG1 SPATA1 SPATA2 SPATA31H1 SPATA32 SPATA6L SPCS3 SPDYA SPDYE3 SPECC1L SPEG SPINT2 SPMIP1 SPN SPNS1 SPOCK2 SPOUT1 SPRN SPRTN SPRY4 SPTBN1 SPTBN2 SQSTM1 SRCAP SREBF1 SRM SRPK3 SRR SRRM2 SRRT SRSF1 SRSF10 SRSF11 SRSF2 SRSF3 SRSF7 SSBP1 SSBP2 SSC5D SSRP1 SSTR4 ST3GAL1 ST3GAL5 ST6GAL1 STAB1 STAG1 STAG2 STAG3 STARD3 STARD5 STARD7 STAT1 STAT2 STAT3 STAT5A STAT5B STING1 STIP1 STK10 STK16 STK17A STK17B STMN1 STOX2 STPG3 STRA6 STRADA STRBP STT3B STUB1 STX16 SULF2 SUMF2 SUMO2 SUMO3 SUN2 SUPT16H SUPT4H1 SUV39H2 SVIL SVIP SYCP3 SYNC SYNCRIP SYNE1 SYNE3 SYNGR2 SYT15 SYTL1 TACC3 TADA3 TAF10 TAF15 TAF5L TAF9B TAGLN TAL1 TANGO6 TAP1 TAPBP TAPBPL TARDBP TASOR2 TATDN1 TAX1BP1 TBC1D10A TBC1D10B TBC1D17 TBC1D20 TBCB TBCD TBKBP1 TBL1XR1 TCERG1 TCF12 TCF7L1 TCHP TCOF1 TCP1 TCTN1 TDG TDRD9 TECR TEFM TENM1 TESPA1 TEX10 TEX2 TEX9 TFAP2E TFDP1 TFIP11 TFRC TGFBR2 TGOLN2 THAP11 THAP2 THAP3 THAP7 THBS3 THEM6 THOC6 THRA THUMPD3 TIGD5 TIMELESS TIMM13 TIMM44 TIMM50 TIMP1 TK2 TKFC TKT TLCD3A TLE5 TLK2 TLNRD1 TLR9 TLX2 TM6SF1 TM7SF3 TMA7 TMC6 TMC8 TMCC1 TMCO1 TMED1 TMED2 TMED4 TMEM108 TMEM115 TMEM120B TMEM121B TMEM129 TMEM138 TMEM147 TMEM184A TMEM200B TMEM220 TMEM238 TMEM258 TMEM39A TMEM50A TMEM91 TMPO TMPRSS9 TMSB4X TMX4 TNC TNFAIP1 TNFAIP3 TNFAIP8 TNFRSF14 TNFRSF1B TNFRSF21 TNFSF13 TNPO1 TNRC18 TNRC6A TNRC6C TOGARAM2 TOMM20 TOMM40 TOMM5 TONSL TOP2A TOR1A TOR1B TP53BP1 TP53I13 TPD52 TPI1 TPM2 TPM4 TPO TPPP TPSG1 TPST2 TPT1 TRA2B TRABD TRAF1 TRAF4 TRAP1 TRAPPC4 TRAPPC8 TRIM14 TRIM24 TRIM25 TRIM37 TRIM52 TRIM59 TRIM73 TRMT112 TRNT1 TRO TRPV6 TSACC TSC22D4 TSHR TSLIG3B TSPAN31 TSPAN4 TSPAN7 TSPEAR TSPOAP1 TSR1 TSSK3 TSTD2 TTC28 TTI2 TTLL12 TUBA1B TUBA4A TUBB TUBB6 TUBGCP2 TUBGCP4 TUFM TXLNG TXNDC5 TXNRD1 TXNRD2 TYMP TYMS TYRO3 TYW1 U2AF1 U2AF2 UBA7 UBALD2 UBAP2L UBASH3A UBE2A UBE2G2 UBE2H UBE2K UBE2S UBXN10 UBXN11 UBXN6 UCK2 UFSP2 UHRF1 ULBP1 UNC13D UNC45A UNC5A UNG UQCC2 USP1 USP10 USP11 USP14 USP20 USP30 USP34 USP37 USP39 USP45 USP54 USP7 UTP15 UTP18 UTRN VAMP1 VAPA VAT1 VAV1 VAV3 VCL VDAC3 VGF VIL1 VIM VOPP1 VPS13B VPS13D VPS29 VPS35 VPS35L VPS37B VPS4A VPS52 VPS9D1 VRK1 VSIG10 VSIG4 VTI1B WBP11 WDR12 WDR26 WDR3 WDR43 WDR55 WDR73 WDR75 WDR82 WDR83 WDR86 WDR88 WIPI1 WNK2 WNT1 WRAP53 WSB2 WTAP XAF1 XCR1 XIRP1 XKR5 XPOT XRCC1 XRCC2 XRCC3 XRCC5 XRCC6 XYLT1 YBX1 YBX3 YDJC YES1 YIF1A YIPF2 YRDC YWHAE YWHAG YWHAH YWHAQ ZACN ZBED2 ZBED5 ZBTB1 ZBTB10 ZBTB25 ZBTB32 ZBTB45 ZC3H10 ZC3H12A ZC3H12B ZC3H14 ZC3H18 ZC3HAV1 ZCCHC14 ZCCHC17 ZFP36 ZFP36L1 ZFYVE21 ZHX3 ZMAT2 ZMIZ1 ZNF100 ZNF135 ZNF142 ZNF160 ZNF175 ZNF19 ZNF205 ZNF22 ZNF226 ZNF227 ZNF232 ZNF24 ZNF263 ZNF274 ZNF276 ZNF3 ZNF30 ZNF300 ZNF324 ZNF333 ZNF354C ZNF397 ZNF433 ZNF446 ZNF469 ZNF473 ZNF48 ZNF480 ZNF496 ZNF497 ZNF511 ZNF517 ZNF529 ZNF546 ZNF550 ZNF552 ZNF562 ZNF566 ZNF575 ZNF7 ZNF706 ZNF710 ZNF740 ZNF771 ZNF774 ZNF791 ZNF821 ZNF827 ZNF862 ZNF875 ZNF878 ZNHIT3 ZNRF1 ZNRF2 ZSCAN22 ZSWIM4 ZWINT ZYX ZZEF1
